Paper: PMC9709059
Gene lists read by software from the paper's tables and supplementary files (Rummagene). Names were converted to human gene symbols, whatever the organism studied; row order is not kept.

Column: 41419_2022_Article_5451.pdf-4-Genes; 41419_2022_Article_5451.nxml--Genes
Caption: calculated using 2 –ΔΔCT method. Primers used in this study was listed in Table **1**  Primers used for qRT-PCR analysiscircFNDC3BOCT4NanogSOX2CD133RNF41ASB6GAPDHU6
Genes (6): ASB6, GAPDH, POU5F1, PROM1, RNF41, SOX2
